Gene lists read by software from the paper's tables and supplementary files (Rummagene). Names were converted to human gene symbols, whatever the organism studied; row order is not kept.

Genes (5): TEK, FLT4, FGFR1, BRAF, FLT1
Column: cmar-10-425.nxml--Kinase_target
Caption: of regorafenib results in a similar but distinct biochemical profile when compared with sorafenib (**Table 1**)  Comparison of in vitro biochemical kinase inhibition by regorafenib and sorafenibVEGFR-1VEGFR-2VEGFR-3TIE-2PDGFR-βFGFR1BRAFBRAFV600E

Paper: PMC5844550
